Source: Rummagene, which extracts columns of genes from supplementary tables. Genes are given as human symbols even where the study used another organism, and not in the table's order.

Genes (26): ARID5B BLK BLTP3A CD44 CSK EDEM3 IFIH1 IKZF1 IKZF2 IKZF3 IL10 IL12A IRF8 JAZF1 LYST RAD51B RNF114 SH2B3 SLC15A4 SPATS1 STAT4 TASL TNFSF4 TNIP1 TSLIG3B UBE2L3
Column: 41467_2024_50710_MOESM4_ESM.xlsx-All_tagging_SNPs-Unnamed_3

Genes (7): ATXN1 BACH2 IKBKE JAK2 LBH RNASEH2C ZFP90
Column: 41467_2024_50710_MOESM4_ESM.xlsx-All_tagging_SNPs-Unnamed_13

Genes (1780): AAAS AAR2 AATF ABCB7 ABCD3 ABCE1 ABCF1 ABCF2 ACAA2 ACADM ACAP1 ACAT1 ACIN1 ACLY ACO2 ACSF3 ACSL3 ACTA2 ACTG1 ACTL6A ACTN2 ACTN4 ACTR1A ACTR2 ACTR5 ADAR ADNP AEBP2 AFF4 AFG2A AFG2B AFG3L2 AGK AHCTF1 AHNAK AHSA1 AICDA AIFM1 AIFM3 AIM2 AKAP8 AKAP8L ALDH18A1 ALDH1B1 ALDH2 ALDH3A2 ALDOA ALDOC ALG3 ALOX12B ALYREF AMPD1 ANAPC1 ANAPC5 ANKRD11 ANKRD12 ANPEP ANXA1 ANXA2 ANXA4 ANXA5 ANXA8 AP1B1 APEX1 API5 APOBEC3A APOBEC3B APOBEC3C APOOL APTX AQR ARCN1 ARF3 ARFGAP2 ARHGAP11A ARHGAP15 ARHGDIA ARHGDIB ARHGEF2 ARID1A ARL6IP4 ARPC3 ARPC4 ASCC1 ASCC2 ASCC3 ASH2L ASNS ASPH ASPRV1 ASXL2 ATAD3A ATAD3B ATAD5 ATIC ATM ATP1A1 ATP2A1 ATP2A2 ATP5F1A ATP5F1B ATP5F1C ATP5ME ATP5MF ATP5MG ATP5MK ATP5PB ATP5PD ATP5PO ATP6V1A ATR ATXN10 AVIL AXL AZGP1 BACC1 BACH2 BAG2 BARD1 BASP1 BAZ1A BAZ1B BBX BCAS2 BCCIP BCL11A BCL6 BCLAF1 BCOR BEND3 BLM BLMH BMS1 BOP1 BPIFA1 BPTF BRCA1 BRD1 BRD7 BRIX1 BRPF1 BTK BTRC BUB3 BUD13 BUD31 BYSL BZW1 BZW2 C12orf43 C19orf47 C1QBP C1orf35 C3orf38 C6orf163 CA2 CAAP1 CACTIN CAD CALML3 CALR CALU CAND1 CANX CAPN1 CAPRIN1 CAPZA1 CAPZA2 CAPZB CAT CBFB CBLL1 CBX1 CBX2 CBX3 CBX4 CBX8 CCAR2 CCDC137 CCDC47 CCDC62 CCDC86 CCDC91 CCNK CCNL1 CCNL2 CCNT1 CCT2 CCT3 CCT4 CCT5 CCT6A CCT7 CCT8 CD2BP2 CD79A CDC16 CDC27 CDC40 CDC42 CDC5L CDCA2 CDCA7L CDCA8 CDK1 CDK11A CDK12 CDK13 CDK5RAP3 CDKN2AIP CDSN CDY2A CDYL CEBPZ CENPB CENPV CEP170 CEPT1 CFAP20 CFL1 CHAMP1 CHCHD3 CHD1L CHD2 CHD3 CHD4 CHD5 CHD6 CHD7 CHD9 CHERP CHTOP CIRBP CKAP2 CKAP2L CKAP4 CKAP5 CLASP1 CLASP2 CLIC1 CLINT1 CLK1 CLK3 CLMN CLN6 CLPTM1L CLTC CMAS CNBD2 CNN2 CNOT3 CNP COIL COL1A1 COPA COPB1 COPB2 COPG2 COQ8A CORO1A CORO7 COX11 COX7A2 COXFA4 CPA4 CPSF1 CPSF2 CPSF3 CPSF4 CPSF6 CPSF7 CPT1A CRNKL1 CSDE1 CSE1L CSK CSTF1 CSTF2 CSTF2T CSTF3 CTBP1 CTCF CTPS1 CUL1 CUX1 CUX2 CWC15 CWC25 CYFIP2 DARS1 DAZAP1 DBN1 DBT DCAF7 DDB1 DDOST DDX1 DDX10 DDX17 DDX18 DDX19A DDX21 DDX23 DDX24 DDX27 DDX28 DDX31 DDX39A DDX39B DDX3X DDX3Y DDX41 DDX42 DDX46 DDX47 DDX49 DDX5 DDX50 DDX51 DDX52 DDX54 DDX55 DDX56 DDX6 DEFB130A DEK DERL1 DERL2 DGCR8 DHCR7 DHFR DHX15 DHX30 DHX33 DHX36 DHX37 DHX8 DHX9 DIDO1 DIMT1 DIS3 DKC1 DMAP1 DMBT1 DNAJA1 DNAJA2 DNAJA3 DNAJB6 DNAJB8 DNAJC13 DNAJC19 DNAJC2 DNM2 DNMT1 DNTTIP1 DNTTIP2 DOCK10 DOCK2 DOCK8 DPF2 DPM1 DRG1 DYNC1H1 DYNC1I2 DYNC1LI1 E4F1 EBF1 EBNA1BP2 ECM1 ECPAS EED EEF1A1 EEF1B2 EEF1D EEF1G EEF2 EFTUD2 EHD1 EHMT1 EHMT2 EIF2AK2 EIF2B2 EIF2B4 EIF2S1 EIF2S2 EIF2S3B EIF3A EIF3D EIF3L EIF4A1 EIF4A2 EIF4A3 EIF5 EIF5A EIF5B EIF6 ELAVL1 ELF1 ELF4 ELOA EMD EMG1 EMSY ENO1 ENO3 EP300 EP400 EPB41L4A EPC2 EPPK1 EPRS1 ERCC2 ERCC4 ERI1 ERLIN1 ESCO1 ESCO2 ESF1 ESS2 ESYT2 ETFA ETS1 ETV6 EWSR1 EXOC2 EXOC4 EXOC7 EXOG EXOSC1 EXOSC10 EXOSC2 EXOSC3 EXOSC4 EXOSC5 EXOSC6 EXOSC7 EXOSC8 EXOSC9 EZH2 EZR FABP5 FAM120A FAM133B FAM76B FANCD2 FANCI FAR1 FARSA FASN FASTKD5 FBL FBXW11 FEN1 FERMT3 FIP1L1 FIS1 FKBP8 FLI1 FLII FLOT1 FLOT2 FOXO1 FTSJ3 FUBP1 FUBP3 FUS FYN FYTTD1 G3BP1 G3BP2 GAB1 GABPA GAPDH GAR1 GART GATAD1 GATAD2A GATAD2B GCAT GCLC GCN1 GCSAM GDI2 GEMIN4 GFPT1 GGCT GIGYF2 GLE1 GLRX3 GLUD1 GLYR1 GMIP GMPS GNAI2 GNAI3 GNL2 GNL3 GNL3L GPATCH1 GPATCH4 GPATCH8 GPN3 GRWD1 GSN GSTP1 GTF2E2 GTF2I GTF3C1 GTF3C2 GTF3C3 GTF3C5 GTPBP4 GUF1 H1-1 H1-10 H1-2 H1-4 H1-5 H2AC12 H2AZ2 H2BC3 H2BC9 H3C15 H4C1 HACD3 HACL2 HADHA HAL HASPIN HAUS6 HAUS8 HAX1 HBA1 HBB HCFC1 HDAC1 HDAC2 HDGF HDGFL2 HDHD5 HEATR1 HELLS HERC5 HK3 HLA-B HLTF HMCES HMGA1 HMGB1 HMGB2 HMGB3 HNRNPA0 HNRNPA1 HNRNPA1L2 HNRNPA2B1 HNRNPA3 HNRNPAB HNRNPC HNRNPCL1 HNRNPCL2 HNRNPD HNRNPDL HNRNPF HNRNPH1 HNRNPH2 HNRNPH3 HNRNPK HNRNPL HNRNPM HNRNPR HNRNPU HNRNPUL1 HNRNPUL2 HP1BP3 HS2ST1 HSD17B10 HSD17B12 HSP90AA1 HSP90AB1 HSP90B1 HSPA1B HSPA1L HSPA2 HSPA4 HSPA5 HSPA8 HSPA9 HSPB1 HSPD1 HSPH1 IARS1 ICE2 IDE IDH2 IDH3G IFI16 IGF2BP1 IGF2BP3 IK IKZF1 IKZF2 IKZF3 IL1RN ILF2 ILF3 IMMT IMP3 IMP4 IMPDH2 INCENP INO80 INO80B INO80D INTS1 INTS12 INTS2 INTS3 INTS4 INTS6 INTS8 IPO4 IPO5 IPO7 IPO9 IQGAP1 IRF4 ISCU ISG15 ISG20 ISG20L2 ISY1 JADE2 KANSL1 KAT6A KAT7 KAT8 KCNAB2 KCTD1 KDM1A KDM1B KDM2B KDM5A KHDRBS1 KHSRP KIF18A KIF18B KIF20B KIF22 KIF23 KIF26A KIF2C KIF4A KIF4B KIFC1 KLF12 KLF13 KLF16 KMT2A KMT2B KNOP1 KPNA1 KPNA2 KPNA3 KPNB1 KRI1 KRR1 KRT10 L3MBTL2 L3MBTL3 LARP1 LARP1B LARP7 LARS1 LAS1L LBR LCK LCP1 LDHA LDHB LEMD3 LENG8 LIG3 LIMK2 LIMS1 LIN54 LIN9 LMAN1 LMNA LMNB1 LMNB2 LMO7 LOC102724594 LONP1 LPCAT1 LPXN LRIF1 LRPPRC LRRC41 LRRC59 LRWD1 LSM14B LSM2 LSM3 LTF LTV1 LUC7L LUC7L2 LUC7L3 LYAR LYN LYZ MACROH2A1 MACROH2A2 MAD1L1 MAD2L1 MAFG MAGOH MAGT1 MAIP1 MAK16 MAP2K3 MAP4 MAP7D1 MAPKAPK2 MAPRE2 MARF1 MARK2 MARK3 MAS1L MATR3 MBD1 MBD2 MBD3 MBD4 MCM2 MCM3 MCM3AP MCM4 MCM5 MCM6 MCM7 MCRS1 MCU MDC1 MDH2 MDN1 MEAF6 MECP2 MED1 MED23 MEF2B METTL13 METTL15 MFAP1 MGA MGMT MGST1 MICOS13 MIDEAS MIER1 MIS18BP1 MKI67 MLH1 MLLT1 MLYCD MOB4 MOGS MORF4L1 MPG MPHOSPH10 MPHOSPH8 MPST MRE11 MRM3 MRPL1 MRPL10 MRPL2 MRPL24 MRPL37 MRPL39 MRPS21 MRPS30 MRPS31 MRPS35 MRPS9 MRTO4 MS4A1 MSANTD3 MSH2 MSH3 MSH6 MSI2 MSL1 MSL2 MSL3 MSL3B MTA1 MTA2 MTA3 MTBP MTCH2 MTDH MTF2 MTHFD1 MTHFD2 MTO1 MTPAP MTREX MYBBP1A MYBL2 MYC MYEF2 MYH10 MYH11 MYH9 MYL12A MYL6 MYL6B MYO18A MYO1C MYO1D MYO1E MYO1G MYO5A MYO9B N4BP2 NAA15 NAA40 NABP1 NACA NACC1 NAMPT NAP1L1 NAP1L4 NAT10 NBN NCAPD2 NCAPD3 NCAPG NCAPG2 NCAPH NCAPH2 NCBP1 NCKAP1L NCLN NCOA5 NCOR1 NDUFA10 NDUFA13 NDUFA9 NDUFB11 NDUFS1 NDUFS2 NDUFS3 NDUFS8 NEK6 NFATC1 NFATC2 NFIX NFRKB NGDN NHP2 NIFK NIP7 NIPBL NIPSNAP1 NKAP NKAPD1 NKRF NKTR NLE1 NMNAT1 NOB1 NOC2L NOC3L NOC4L NOL10 NOL11 NOL12 NOL6 NOL7 NOL8 NOL9 NOLC1 NOM1 NONO NOP10 NOP14 NOP16 NOP2 NOP53 NOP56 NOP58 NOP9 NPM1 NPM3 NR2C2 NRF1 NRG1 NSA2 NSD1 NSD2 NSD3 NSMCE2 NSUN2 NSUN5 NTHL1 NTPCR NUBP2 NUCKS1 NUCLEOLIN NUFIP2 NUGGC NUMA1 NUP107 NUP133 NUP153 NUP155 NUP160 NUP188 NUP205 NUP210 NUP214 NUP35 NUP37 NUP42 NUP43 NUP50 NUP54 NUP58 NUP62 NUP85 NUP88 NUP93 NUP98 NUSAP1 NVL NXF1 NXN OAS2 OCIAD2 ORC1 ORC2 ORC3 ORC4 ORC5 OSBPL8 OXSR1 P4HA1 P4HB PABPC1 PABPC4 PABPN1 PAICS PAK1IP1 PAM16 PARP1 PARP2 PATZ1 PAX2 PAX5 PAXBP1 PBRM1 PCBP1 PCBP2 PCBP4 PCCB PCDHA1 PCNA PDCD11 PDCD4 PDCD6 PDCD6IP PDHB PDIA3 PDLIM7 PDS5A PDS5B PEBP1 PEG10 PELP1 PES1 PFKL PFKM PFKP PFN1 PGAM1 PGAM5 PGK1 PHACTR3 PHB1 PHB2 PHC1 PHC2 PHC3 PHF10 PHF2 PHF20 PHF20L1 PHF3 PHF6 PHF8 PHGDH PHRF1 PIAS2 PIGN PIGU PINX1 PIP PITX1 PKM PKN3 PLAA PLEKHA2 PLK1 PLRG1 PLS3 PMS2 PNISR PNN PNO1 POF1B POGZ POLD1 POLD3 POLDIP3 POLG POLR1A POLR1B POLR1C POLR1E POLR1G POLR2A POLR2B POLR2C POLR2E POLR2H POLR2I POLR3B POLRMT POM121 POM121C POP1 POP7 POU2F1 PPA1 PPAN PPHLN1 PPIA PPIE PPIG PPIL3 PPL PPM1B PPP1CA PPP1CC PPP1R10 PPP2CA PPP2R1B PPP2R2A PRDM10 PRDM15 PRDM2 PRDX1 PRDX2 PRDX4 PRDX5 PRDX6 PRKAR2B PRKCI PRKDC PRMT1 PRMT5 PRORP PRP4K PRPF19 PRPF3 PRPF31 PRPF38A PRPF38B PRPF4 PRPF40A PRPF6 PRPF8 PRR12 PRRC2A PRRC2C PRSS2 PRSS3 PSD4 PSIP1 PSMA2 PSMB3 PSMC1 PSMC2 PSMC3 PSMC4 PSMC5 PSMC6 PSMD1 PSMD11 PSMD12 PSMD13 PSMD2 PSMD3 PTBP1 PTBP2 PTBP3 PTCD3 PTDSS1 PTPMT1 PTRH2 PUF60 PUM3 PURA PURB PUS7 PWP1 PWP2 PWWP2A PYHIN1 QSER1 RAB10 RAB11B RAB5A RAB7A RAC2 RACGAP1 RACK1 RAD21 RAD23B RAD50 RAE1 RALY RAN RANBP1 RANBP2 RANGAP1 RAP1A RARS1 RARS2 RASAL3 RAVER1 RB1 RBBP4 RBBP5 RBBP6 RBBP7 RBFOX1 RBFOX2 RBM10 RBM14 RBM15 RBM15B RBM17 RBM19 RBM22 RBM23 RBM25 RBM27 RBM28 RBM3 RBM34 RBM39 RBM4 RBM42 RBM45 RBM4B RBM5 RBM6 RBM7 RBM8A RBMX RBMXL1 RCC1 RCC2 RCL1 RCN2 RCOR1 RECQL RECQL5 REPIN1 REXO4 RFC1 RFC2 RFC3 RFC4 RFC5 RFTN1 RFX1 RHEB RHOB RHOG RIF1 RING1 RITA1 RMP64 RNF138 RNF2 RNF31 RNH1 RNPC3 RNPS1 RO60 RPA1 RPA2 RPF2 RPL10 RPL10A RPL11 RPL12 RPL13 RPL14 RPL15 RPL17 RPL18 RPL18A RPL19 RPL21 RPL22 RPL22L1 RPL23 RPL23A RPL24 RPL26 RPL26L1 RPL27 RPL27A RPL28 RPL29 RPL3 RPL30 RPL31 RPL32 RPL34 RPL35 RPL35A RPL37A RPL38 RPL4 RPL5 RPL6 RPL7 RPL7A RPL7L1 RPL8 RPL9 RPLP0 RPLP1 RPLP2 RPN1 RPN2 RPP30 RPP40 RPS10 RPS11 RPS13 RPS14 RPS15 RPS15A RPS16 RPS17 RPS18 RPS19 RPS19BP1 RPS2 RPS20 RPS23 RPS24 RPS25 RPS26 RPS27 RPS28 RPS3 RPS3A RPS4X RPS4Y1 RPS4Y2 RPS5 RPS6 RPS6KB2 RPS7 RPS8 RPS9 RPSA RPTOR RRAS2 RRBP1 RREB1 RRM2B RRP1 RRP12 RRP15 RRP1B RRP7A RRP8 RRP9 RRS1 RSBN1L RSL1D1 RSL24D1 RSRC1 RSRC2 RTCB RUFY3 RUNX1 RUNX3 RUVBL1 RUVBL2 S100A11 S100A14 S100A16 SAE1 SAFB SAFB2 SAMD1 SAMHD1 SAMM50 SAP18 SAP30BP SART1 SATB2 SBSN SCAF1 SCAF11 SCAF4 SCAF8 SCFD1 SDAD1 SEC11A SEC11C SEC13 SEC22B SEC61A1 SEC63 SEH1L SENP1 SENP2 SENP3 SENP5 SERBP1 SERPINA12 SERPINB5 SESN2 SET SETD1A SETD2 SETX SF1 SF3A1 SF3A2 SF3A3 SF3B1 SF3B2 SF3B3 SF3B4 SF3B6 SFN SFPQ SFSWAP SFXN1 SFXN2 SGO2 SGPL1 SHMT1 SIN3A SIN3B SINHCAF SIRT7 SKIC3 SKIC8 SKP1 SLC16A1 SLC1A5 SLC20A1 SLC25A1 SLC25A11 SLC25A12 SLC25A19 SLC25A22 SLC25A3 SLC25A4 SLC25A40 SLC25A5 SLC25A6 SLC3A2 SLC7A5 SLF2 SLTM SLU7 SLX4 SLX9 SMAD9 SMARCA1 SMARCA2 SMARCA4 SMARCA5 SMARCAL1 SMARCB1 SMARCC1 SMARCC2 SMARCD3 SMARCE1 SMC1A SMC2 SMC3 SMC4 SMC6 SMCHD1 SMN1 SMPD4 SMU1 SMYD3 SND1 SNIP1 SNRNP200 SNRNP27 SNRNP35 SNRNP40 SNRNP48 SNRNP70 SNRPA1 SNRPB SNRPD1 SNRPD2 SNRPD3 SNRPE SNRPF SNU13 SNW1 SNX9 SON SORL1 SOS1 SOX2 SP1 SP110 SP2 SP3 SPAG17 SPC24 SPCS2 SPCS3 SPEN SPRR3 SPTAN1 SPTBN1 SPTLC1 SPTLC2 SPTY2D1 SRBD1 SRCAP SREK1 SREK1IP1 SRFBP1 SRP14 SRP68 SRP72 SRPK1 SRPK2 SRPRB SRRM1 SRRM2 SRSF1 SRSF10 SRSF11 SRSF12 SRSF2 SRSF3 SRSF4 SRSF5 SRSF6 SRSF7 SRSF8 SRSF9 SSB SSBP1 SSR1 SSR3 SSR4 SSRP1 STAG1 STAG2 STAU1 STK17B STK24 STK25 STK26 STOML2 STRBP STRN STT3A STT3B STX17 SUB1 SUGP2 SUN2 SUPT16H SUPT20H SUPT3H SURF6 SUZ12 SYCP1 SYMPK SYNCRIP TADA2A TADA2B TADA3 TAF1 TAF15 TAF5L TAF6 TAF6L TAF7 TAGLN2 TAMM41 TARDBP TARS2 TASOR TASOR2 TBL1XR1 TBL2 TBL3 TBR1 TCERG1 TCF12 TCF3 TCF4 TCOF1 TCP1 TECR TENT4B TERF2 TERF2IP TEX10 TFB2M TFCP2 TFEB TFIP11 TFPT TFRC THAP11 THOC1 THOC2 THOC3 THOC5 THOC6 THRAP3 TIA1 TIAL1 TIMELESS TIMM17A TIMM23 TIMM44 TIMM50 TIMMDC1 TJP2 TKT TMA16 TMCO1 TMEM126B TMEM165 TMEM209 TMEM33 TMEM70 TMEM97 TMOD3 TMPO TNPO3 TOE1 TOMM22 TOMM40 TOP1 TOP1MT TOP2A TOP2B TOP3A TOR1AIP1 TOX3 TOX4 TPM2 TPM3 TPM4 TPR TRA TRA2A TRA2B TRAF4 TRAM1 TRIM25 TRIM26 TRIM27 TRIM28 TRIM56 TRIP12 TRIP13 TRIP4 TRMT10C TRMT1L TRMT2A TRPC4AP TRRAP TSFM TSLIG3A TSLIG3B TSR1 TTF1 TUBA1B TUBA1C TUBA3C TUBA4A TUBAL3 TUBB TUBB1 TUBB2A TUBB2B TUBB3 TUBB4A TUBB4B TUBG1 TUBGCP2 TUBGCP3 TUBGCP4 TUFM TWNK TXN U2AF2 U2SURP UBA1 UBA52 UBAP2L UBE2L3 UBP1 UBTF UCHL1 UCHL5 UFL1 UHRF1 UNC45A UPF1 UQCRC1 UQCRC2 URB1 URB2 USF1 USP36 USP39 USP42 USP48 USP7 UTP11 UTP14A UTP14C UTP15 UTP18 UTP20 UTP3 UTP4 UTP6 VAPB VARS1 VCP VDAC1 VDAC2 VDAC3 VIRMA VPS11 VPS53 VPS54 VRK1 VRK2 VRK3 VTN VWA8 WAPL WDR12 WDR18 WDR3 WDR33 WDR36 WDR43 WDR46 WDR5 WDR74 WDR75 WDR82 WEE1 WIZ WRN WTAP XAB2 XPC XPO1 XPO5 XPOT XRCC1 XRCC4 XRCC5 XRCC6 XRN2 YARS1 YARS2 YBX1 YBX3 YLPM1 YME1L1 YTHDC1 YTHDC2 YTHDF2 YWHAE YWHAG YWHAQ YWHAZ YY1 YY2 ZBTB10 ZBTB14 ZBTB24 ZBTB35 ZBTB40 ZBTB44 ZBTB7A ZC3H10 ZC3H11A ZC3H13 ZC3H14 ZC3H15 ZC3H18 ZC3H4 ZC3HAV1 ZCCHC17 ZCCHC3 ZCCHC7 ZCCHC8 ZCCHC9 ZEB2 ZFC3H1 ZFHX3 ZFP64 ZFP91 ZFR ZKSCAN1 ZKSCAN8 ZMYM2 ZMYM3 ZMYM4 ZMYND8 ZNF106 ZNF112 ZNF143 ZNF148 ZNF217 ZNF24 ZNF281 ZNF296 ZNF3 ZNF318 ZNF326 ZNF346 ZNF362 ZNF395 ZNF444 ZNF512 ZNF512B ZNF516 ZNF532 ZNF574 ZNF580 ZNF592 ZNF608 ZNF609 ZNF638 ZNF644 ZNF646 ZNF687 ZNF800 ZRANB2 ZRSR2 ZW10 ZXDB
Column: 41467_2024_50710_MOESM10_ESM.xlsx-Mass_Spec_read_number-Gene_Symbol

Paper: PMC11315931
